Gene lists read by software from the paper's tables and supplementary files (Rummagene). Names were converted to human gene symbols, whatever the organism studied; row order is not kept.

Genes (16): TMPRSS2, TNF, COL1A1, LSP1, SRC, CCR7, CD79A, RUNX1, IRS4, FOXO1, CCND2, PTCH1, HSPA1L, FGFR3, CDKN2A, PDGFB
Column: 41467_2026_77780_MOESM1_ESM.pdf-4-HNF1A

Genes (16): CSF1R, LEF1, SGK1, IL15, TLX1, SOX21, PAX7, PTPRB, CCL20, IL12B, IL32, USP44, TNF, IL23A, IL1A, CCL22
Column: 41467_2026_77780_MOESM1_ESM.pdf-4-OLIG2

Genes (43): CXCL5, XCL1, XCL2, IL12B, IL25, IL22, IL1A, CCL13, IFNA8, IFNA6, CXCL9, CCL4, IL18, IL37, CCL21, CCL11, IL5, TNFSF13B, IL1B, CCL4L2, IL9, IL17F, CXCL17, IFNA4, TNFSF4, IL21, IFNA10, CCL23, TNFSF11, IL7, IFNE, TNFSF10, IL36A, CCL22, CCL15, IFNA14, CXCL12, IL36B, IL3, IL31, CXCL13, CCL14, PF4V1
Column: 41467_2026_77780_MOESM5_ESM.xlsx-Sheet1-Bait_HGNC_symbol

Genes (15): ATF3, TFAP2A, ZNF398, IRF1, E4F1, CEBPG, GTF2B, CGGBP1, RELA, E2F4, RBPJ, ZNF281, DDIT3, IRF3, THRA
Column: 41467_2026_77780_MOESM6_ESM.xlsx-Sheet1-hTF_name

Genes (64): CCL20, PTCH1, MYC, IFNL1, RUNX1, CXCL2, CDKN2A, IL32, HSD17B1, EGFR, LSP1, TNFSF10, DCC, LEF1, SOX21, PAX3, GPC3, IL1B, IRS4, TMPRSS2, CCND2, FGFR3, IL1A, KLK2, CCL22, TNFSF14, CSF1R, CCR7, HNF1A, TERT, SGK1, IL12B, PDGFB, PPARG, IL7, PTPRB, TRIP11, SRC, LCK, PAX7, COL1A1, IL23A, TNF, ACSL6, IFNB1, FGFR2, NR4A3, MET, ID3, CXCL9, IL10, IL18, CCL3, TLX1, USP44, IL15, CDH2, CD79A, FOXO1, CX3CL1, CCL28, LRIG3, OLIG2, HSPA1L
Column: 41467_2026_77780_MOESM6_ESM.xlsx-Sheet1-Bait_HGNC_symbol

Genes (66): TP63, ZBTB8A, ZNF446, COIL, NFE2L1, SORBS3, GORASP2, CGGBP1, DRC4, AP1B1, RBL1, ERCC6L2, CCHCR1, PPP1R16A, FOXN1, CALML6, TNNT1, HSF2BP, MAPK9, NMNAT1, TRAF6, TRIP6, VPS52, SERTAD3, GATAD2B, RPGRIP1, DAXX, ZNF398, CEP63, WNT3, NEBL, PAXIP1, KRT15, CEP70, ZMYM3, UBQLN2, KRT34, HOMEZ, LHX9, USP54, RBL2, KRTAP6-3, SHF, TAX1BP1, PTPN14, RADX, CEP55, LILRA1, LHX3, CEP44, MAPK8, LRRC73, ROPN1, CRX, ZNF143, MCM10, KPNA3, MAD1L1, ABI2, TLE5, HSD17B14, MEOX1, KRT76, BACH2, CRK, KPNA6
Column: 41467_2026_77780_MOESM8_ESM.xlsx-Sheet1-Human_Protein

Genes (9): BRD4, ZNF765, ZNF24, ZBTB8A, EP300, SP1, MYC, ZNF143, SUZ12
Column: 41467_2026_77780_MOESM10_ESM.xlsx-Sheet1-Unnamed_18

Genes (42): ATF7, IRF1, BCL6, E2F2, TFAP2A, E4F1, STAT1, SMAD3, IRF3, GTF2B, RBPJ, CEBPG, ZNF132, TP73, JUNB, ESRRA, ATF4, E2F6, GATAD2B, FOS, NR4A1, YY1, ZBTB35, MYC, TMF1, ESRRG, RUNX2, ATF2, ZNF669, MAFG, ATF3, ZNF765, ZNF84, E2F4, RARB, RELA, THRA, ZBTB25, JUN, DDIT3, ZNF417, ZBTB38
Column: 41467_2026_77780_MOESM11_ESM.xlsx-Sheet1-hTF

Genes (40): RUNX2, RELA, CEBPG, TMF1, ESRRG, ZNF132, NR4A1, MAFG, DDIT3, IRF3, E2F6, GTF2B, ZBTB35, SMAD3, YY1, ATF4, MYC, TP73, IRF1, JUN, JUNB, ATF2, ZBTB25, TFAP2A, FOS, ZNF765, ESRRA, E4F1, ZBTB38, STAT1, ZNF84, ATF3, ZNF669, ZNF417, BCL6, RARB, ATF7, RBPJ, E2F4, THRA
Column: 41467_2026_77780_MOESM11_ESM.xlsx-Sheet1-hTF_Ensembl_Gene_ID

Genes (2053): FCN1, PSMD13, OGG1, FBXO3, EIF4G1, PEF1, GSTO2, SH3RF1, CCDC47, MBOAT7, LRRIQ3, GOT2, ZC2HC1A, RFX4, THRA, H2AC25, CTSD, DAGLB, CASP8, ZBTB9, CEBPG, RPL23, PSMD2, MAGI1, ZBTB8A, PSMB10, BHLHE40, TP53, GOLPH3, VRK2, ZNF132, FLNA, SEC13, SLC3A2, PDCD10, NELFCD, PFKL, TEAD4, GATA2, ATP5PO, IGFBP4, TOR1AIP2, ZNF579, QKI, NR4A1, PYGM, SERPINB1, GGCX, ATP6AP1, PUM3, NIPSNAP2, ZNF250, SMAD2, DAZAP2, IKBKB, NR2F1, ZGPAT, AICDA, TOR4A, SLX4IP, CDKN1B, CDK1, TFG, PRKCI, ATP23, RSF1, HNRNPAB, CSNK1D, PRPF8, TMEM11, POMP, ATP5MK, NFATC2, KCNH6, PRKAR1A, AP1B1, CDC50A, ZFP91, ACTA1, HCFC1, PAK3, AIMP2, RPL7, SCD, CCR5, CCNT2, POLR2M, POLDIP2, COPS6, RAC1, H2BC10, CDKN1A, RGS12, PSMC2, TRIM28, AP1M2, ITCH, BCL10, LDHA, UBE2V1, H2AZ2, AIDA, H2AC14, PSMD11, PSMC3, MCM10, RPL3, TRIM65, LBR, NOS3, RPL7A, LNX1, HDLBP, CSPG4, TRUB1, CCNE2, CALR, VPS26A, NRF1, DNAJC16, TRIM5, CNBP, LILRB2, SNTA1, TTC23L, CXXC1, NUP205, ZNF669, UBL4A, USP11, SCYL1, FKBP9, IMPA1, UBB, VPS28, EFEMP2, MAST2, FUBP3, ADAR, ILF2, MPND, EP300, ECE1, JUP, BMAL1, STIM1, S100A10, SEC16A, DPM1, SERTAD3, XRCC6, PRPF19, GFPT1, KIFAP3, RXRA, UGT1A6, RNF25, NUP88, TNIK, APOE, SMC1A, MRPS6, CREB1, PRKCA, FLOT1, GPC4, DTD1, TAF4, PSMB4, IPO5, CEP170, IDH3A, MIPOL1, ITPK1, ATP2B4, EIF3A, CXCL8, TNFRSF10A, POU2F2, POLR1C, TRAM1, UNG, MTCH2, HSPA1A, REL, PRMT5, TBC1D19, EIF3K, SFXN3, GLI2, VWF, SAP130, PIP4P2, KIRREL1, RPS15A, TIAL1, PDS5B, TGFB1, THEMIS, CAPZA1, C1orf94, PLOD2, BAG5, FBLN5, EEF1D, SLURP2, H2BC1, CXCR4, GPX1, SIRT2, CDKAL1, RAG2, GCHFR, SSRP1, GEMIN7, PLPP6, PAXIP1, SETD1A, NCAPG, RDH11, GCC1, TPRA1, FARP1, BTBD2, PRAF2, MOB4, BCL2L1, YES1, SPOP, TGFB1I1, TP63, SRP19, ERCC1, NPM3, ENKD1, MBTPS1, AAK1, GDI2, AIFM1, TNFAIP1, CRYBG3, HCN3, SUB1, IGFBP3, RPAP2, E2F6, PTHLH, FILIP1L, CRX, HELZ, ARFIP2, RPL13, NCKAP5L, E2F4, H4C7, TYRP1, SH3KBP1, NCOA3, POLR2L, CCNB1, PDZRN3, ANKRD13A, PRKD3, DAXX, GRB2, PDS5A, NACC1, RPL11, CLIC4, PLK1, MRPS23, RPA1, FARS2, MED23, BIK, MYCN, SUPT4H1, MATR3, RIMS2, PURA, ORC3, ERCC2, RBM3, SMARCE1, ABCD3, ADRM1, AKAP8, TAF5, SIRT3, PCGF6, C1QBP, SDK1, PARD6B, LACTB, SMAD4, ZBTB42, NPM1, CMTM1, PYCR2, NUP210, RNF8, SF1, CUL2, VPS52, ZFP36, PSMC5, CD14, NCOA1, SRPRA, CHD3, NOTCH4, ZBTB43, ATR, SLC12A8, EIF2S3, CEP350, MX2, TAF12, CAMSAP2, CTDSP2, NIF3L1, NOTCH2, IHO1, PIAS4, CUTA, CCT2, PRPF31, TSEN34, TSG101, CCNT1, SMARCA2, DNAJC10, KCTD13, GATAD2A, NOLC1, ZBTB48, SEPTIN9, ACTN1, NDRG1, DDX6, CTNNA1, CTBP2, PKP2, MDC1, SMARCC2, DLG2, AKT1, MFAP1, TCP11L1, RPGRIP1, RSL1D1, KRT4, CCDC92, GRN, GADD45GIP1, PICK1, CCNA2, SDCBP, POLR2H, PXN, PDLIM7, TIPIN, FOXF1, ZNF143, RFC5, XRCC4, AXL, ATRX, RUNX2, EEF1A1, CGGBP1, PPIG, SEH1L, MACROH2A1, RFTN1, HNRNPH1, SERPINF1, CAD, SMARCB1, NME6, MAD1L1, VKORC1, RFC3, MAST1, ARHGEF12, ZMYND11, E4F1, PSMB5, PIK3R2, NUP98, SDF4, DNAH1, PRKDC, ZMAT1, TASOR2, KIF20A, KRTAP6-3, PLOD1, MSH6, FARSA, MRC2, CDK2, TGFBI, SH3GLB1, MAML1, EP400, H2BC14, SENP1, NAT10, CALML6, PPP2CA, ACTA2, ZBTB32, TRAF1, CARM1, VPS72, TOP1, DAD1, GTF2A1, SIAH1, CTR9, G3BP1, UVSSA, LIN7A, OAZ2, UBE3A, ENOX2, GSTA4, DDX18, RPS14, EDC4, ACTG1, ITGB4, SPCS2, CEP57L1, DCAF15, POLR2I, USO1, RNF40, NELFA, STAU1, CD46, PHC3, UACA, HNRNPD, RPL28, MDFI, FLNB, TERT, CEP126, NOTCH1, DGCR6L, CREBBP, DDX3X, RMDN3, NMNAT1, CDCA7L, IDH3B, AP2M1, NOP58, CD5L, H2BC12L, RPS13, MAPK8, ATRIP, POLR2K, SMC3, RUVBL1, NUP58, CASK, PBRM1, STAU2, ACIN1, MCRS1, TRIM22, SUMO3, UBE2C, TSC2, RPS27, SAMHD1, AP4M1, TAX1BP1, H2AC11, USP29, SDC3, EIF3F, USP33, PEX14, RIF1, PTTG1, PLK2, SUPT5H, HMGA1, RSU1, CLPX, NME1-NME2, LGALS14, H2AB2, LYPLAL1, KCTD1, KRT6A, SSX2IP, SERBP1, AFF2, LOX, CHERP, PSMB2, PDZK1, NUCLEOLIN, SQSTM1, HAUS4, COMT, AKAP11, ZNF581, TEX10, NKAP, TJP2, SRI, H2AC1, AURKB, SMC2, SHC1, PSMD8, CNOT1, PSMA5, HSPA4, PHGDH, POGZ, NUDT18, SUV39H1, TOR3A, NUP133, SAP25, DNAJB5, DDX19B, MAPK7, PDZD7, EIF2AK2, MSH2, SLF2, HLA-B, DCTN1, SSBP1, ARID3A, NUDT21, ATP5PF, RRAGA, BANP, TNFRSF1A, WDR5, SHROOM2, NDUFB10, NEDD4L, SUPT6H, JCAD, GSN, FETUB, AR, CHP1, DPP7, DCAF11, ZNF431, BICC1, POLR2G, PRPF39, IFRD1, SETMAR, TEFM, NDUFS8, PSMD4, GLUD1, PIN4, HLA-A, PNRC1, CCND2, PIAS1, JAK1, PSME3, TMSB10, ARHGAP35, BAG6, H2BC18, MTA3, LGALS9, ENY2, SEC62, TCEA1, RING1, MMP1, NTAQ1, SORBS3, TUBB, MED8, ESR1, DAP3, KBTBD4, DLG3, SLC25A5, TRAF3IP2, NCOA6, DDA1, CCNA1, C14orf93, MCM2, SLC22A1, AHR, TRAF4, FYN, KDR, SENP3, POP5, RAB32, NFIA, RARB, NELFB, RPS25, ATF1, BNIP3, KRT15, RNF135, CBX5, DNAJB4, POM121, BCL11B, KIF22, IGF2R, TMEM160, GALE, AHCYL2, LAT, RPL26, PANK4, POLR2D, SNRNP200, KLK6, GTF3C4, OGFOD1, RPS24, RUNX1, NUP214, GBA1, ZNF408, ELOB, BABAM1, DPPA2, TERF2, CLK2, CANT1, MAP7, H2AC7, MED29, PHPT1, HDAC2, RBPJL, XPO1, PRKCG, PGRMC2, CST3, FNDC3B, PNMA1, UPF1, CHD4, ABCB10, DEK, OBI1, COXFA4, PALS1, RACK1, SNX27, SIRT1, ETV4, SMARCD1, WNT3, MCM3, GOLGA2, GPR87, SRR, SMARCA4, SLC2A4, ARAF, BRD3, PIK3CD, SCRIB, LAMTOR5, RARS2, TJP1, RHOA, PSIP1, UCKL1, CPAP, ITGB3, KRT8, API5, NUP42, BRD4, CCAR2, UBTF, GALNT5, DDX56, BTBD1, DIABLO, KHDRBS1, PSMB3, TGM2, SP100, KPNB1, JUNB, DAB2IP, GSTO1, NONO, ERGIC1, GYS1, LHX9, CEP55, LIG4, PCBP1, RGP1, HAX1, FKBP14, ZER1, GPX8, ELL, LENG1, ATP2C1, WAPL, CHRNA5, P4HA1, MPDZ, RCN2, SEC61B, ZNF251, GGT7, UNC119, GTF2H3, WRN, CRTC3, SF3B2, HLTF, CDK16, PRKCE, LRRC73, RPL31, EIF2S2, DYNC1H1, SLC27A4, TRIM9, CENPB, H2BC12, PRMT6, CEBPB, CDK4, RPP30, IQGAP1, RBBP6, CCNE1, TFDP2, RADIL, HOXC9, SMARCA1, SND1, BIN3, MT-ND6, SVIL, FOXN1, GRPEL1, SCO2, RBP2, PPP2R1A, UBE2D1, MCM7, LYNX1, ACOT8, ERP44, ATXN2, TAF8, SIPA1L1, SSR4, CAPNS1, GGA1, CANX, RNGTT, HNRNPF, KLHL25, GBF1, TUBB4A, TMF1, SFRP1, ABLIM3, TAF9, SEC24C, SUMO2, EGR1, TBL1Y, SCNM1, TMEM50A, SPTBN1, TMED10, DDX17, HTATIP2, LHX3, FLG, COL18A1, ELF2, ZFPL1, SEC63, YY1, MYD88, RPL8, TRAF3, GOT1, CHPF, PTEN, FAM53C, MEPCE, EXOSC5, BSG, USP7, RPL35, MAD2L2, SARS2, PDZRN4, TARDBP, HNRNPA0, LUC7L3, CD4, MDM4, UBE2E1, SRSF3, SPATS2, P4HB, BAG4, ZAP70, PSMD14, S100A6, SIRT6, PIK3C2G, SNRPB2, RPS9, FLNC, COPS5, ERBIN, NEBL, BLCAP, MSH3, MYB, SETD5, HAT1, CKLF, CD28, MAP1LC3A, PIK3C2B, PDLIM5, EZR, USF1, PSMA1, TFAP2A, PSMC4, SUPT16H, IKBIP, MGRN1, ELANE, ORC1, UQCR11, SNRPA, LGMN, P2RX5, IQCN, KDM5C, MYEF2, ELOC, FGFR1, NUP188, H3C1, HMGN2, CBL, GET4, CDC6, FKBP15, TMEM239, SNX7, ZC2HC1C, KPNA4, CRTC2, PRDX6, HNRNPH3, SOX4, TMEM201, SLC25A22, PSTPIP1, MIF, IARS1, UCHL5, UPRT, UTP14C, RPS3A, CBX3, LAMTOR1, PFKP, RELA, AP3D1, YBX1, H3C13, MT-ND4, ADAM10, SLC4A5, CDS2, CRK, ST6GALNAC2, MPDU1, MAGI3, AKR1A1, PSMD1, UCK2, TNS3, HDAC3, CRTC1, CCT4, RBL1, RPL4, SETDB2, HSPA5, NUMA1, PRKAA2, ID1, TUBA3C, NCOR1, GTF2F1, MSTO1, ANKRD17, PSAT1, SYNCRIP, RABAC1, SMARCC1, TNPO1, RBM4, CDK5, CDC34, RUFY3, TOX4, GTF2E1, IFI16, NUP160, DDX42, MRPL36, COPE, OSTC, MUS81, MIS18BP1, CREB3, SUZ12, SORT1, H2BC3, AATF, HEXIM1, KRT7, BLOC1S6, ZNF614, EIF3I, DYNLL2, JUN, MPZL1, UBE2O, TRAFD1, MED28, ITM2C, MORN3, TPD52, TRIP6, PTPN3, FBLN1, USP26, CDC20, GTF3C5, ITGB5, TAF13, IFITM3, CAST, GSTK1, LZTS2, PRTFDC1, SRP9, L3MBTL3, CTDP1, VSX2, CCT6B, SPIB, RB1, RBPMS, USP54, LOC102724560, H3-3A, GCA, CCT6A, PCNA, NEFL, MTA1, EXTL3, E2F5, ELOA, PPL, RBMS2, PPP1R16A, MEAF6, NUP54, NIPSNAP1, BCL6, UBA1, TRAF6, ISCU, PRPH, HNRNPC, NME1, CSN2, TRNAU1AP, TNF, CLU, CD63, VIM, THBS1, PES1, LUC7L2, CCDC24, CNN1, MAGED1, GAPDH, THAP1, TULP3, NUCKS1, TAX1BP3, PPP6R1, FBXW4, MEGF6, SPAG5, DNTTIP2, FOS, APMAP, RPL24, MLF2, PLS1, SOX5, RPL10, PDIA3, DNAJC13, DNAJB6, PSMB7, XPOT, KMT2A, LDHB, HSD17B8, HDAC9, MRPS12, VDAC3, CALM2, CHUK, SLC20A1, SNX5, CREM, ALG1, ATP5ME, TPP1, YME1L1, SMC4, DNAJB2, NFKB1, CCND3, SPARC, MMP14, CHLSN, ZBED8L, POP7, ISCA2, SAP18, XRCC1, PRKCD, TUBB2A, COL27A1, KAT2B, SNRPD2, DR1, CHEK2, RBM8A, SYNJ2BP, HPN, PEDS1-UBE2V1, ZBED4, MED21, ESYT1, DYNC1LI1, RPL13A, HSPD1, GMCL1, DNAJA1, MESD, GTPBP4, PPP1R18, PLXNA3, LILRB1, PTPN21, GNL3, ATF4, SYT16, CEP63, TCEA2, URI1, MANF, CCT8, ZNF655, RNF6, ERO1B, SAP30BP, EMC9, FTL, CCDC33, IMMT, HNRNPA1, HSP90AA1, RBL2, FDXR, RPS6, PSMB6, EIF4B, CSNK2B, GPRC5A, CRACR2A, XCL1, TK1, CCNB2, DLG1, NUP153, KRT83, HLA-C, PSMA2, CBX4, GAS6, DDIT3, PRKCB, EIF3E, RBBP7, SRP68, EMILIN1, NUP62, ACTC1, UTP6, RPL3L, NOP53, EFEMP1, UBQLN1, TXNL4A, YDJC, PGRMC1, HDAC1, LYST, H2AX, RPL12, GPRASP1, ERG, SETDB1, ALDH5A1, LMO2, SLC1A3, KRT81, PAF1, PLEKHA5, PSMD12, KRTAP26-1, IKZF1, COL1A2, ANXA1, CNN2, TNKS, SNTB2, SPTLC1, RBM17, TLE2, RPAP3, RPL22, PDLIM4, TNNT3, ZYX, NECAP2, GCN1, PPM1B, TNNT1, KRT36, DARS1, NAP1L1, CNPY2, ATAD3A, GTF2E2, NEFH, HUWE1, YEATS2, RFC4, SERTAD1, RBMXL2, MSRB1, APOBEC3G, FXR2, SET, PTH2, IRF7, H2AC12, RBM39, DPPA4, CCNH, NUP50, MYO9B, CHD8, PCCB, H2AC20, NUTM1, TBL3, FGB, PKM, STX8, SATB1, SHKBP1, EMD, ALDH1B1, PRNP, PSMA6, SACK1D, RBP1, SNRNP25, ATF7IP, RAD50, TCERG1, NEDD9, SNTG2, CUL4A, S100A8, PTMA, ORC2, E2F2, IL6, CAMK2D, ACBD5, TAF15, FBXO22, PARP1, PTBP1, SYPL1, PSMC6, HSD17B12, RFX6, CCT3, HDAC6, LARP7, SELENOP, RNF31, MAP3K7, PCBP2, ZNF24, LMNB1, SMUG1, BRD2, TOR1AIP1, HTATSF1, UBE2I, EIF2S1, COPG1, DDX20, H2BC21, SRSF7, EIF6, ADAM9, STK38, TYK2, ILF3, USHBP1, PRKAA1, RAB18, KRT76, MATN2, RAB5C, PSMB1, ZNF384, TNK2, PIN1, DCAF8, CTSK, DERL2, AP2B1, MYH9, PCCA, AKAP8L, DMAC2, CEBPA, FAS, RBM14, TFCP2, GEMIN6, ABHD12, NUFIP1, PAFAH1B1, GTF2F2, EGFL7, BRCA1, EHD2, MT2A, B2M, PIK3CB, H2BC15, BACH2, HSPA1B, COL6A3, DAB2, MAGEA1, H2BC26, TMED9, USP15, RPS23, YWHAG, MAML3, DCAF16, CSNK2A2, MGA, NUP43, RPS17, RPS4X, POLR2C, RCOR1, MT1F, ARHGAP21, DPF2, NEURL1, DRC4, CRADD, SLX4, SNTB1, TFRC, FURIN, QPCTL, RIPK1, TAAR1, CDKN2A, ZNF512, POLR2F, HNRNPCL1, GEMIN4, KRT16, MT-CYB, CCND1, TIMM50, USP47, RFC1, FOXM1, TUFM, GIMAP1, MAP7D1, TSHZ3, NDUFA13, RPS18, SART3, IMPDH2, PIK3R1, VWA8, EME1, KRT34, IRF3, GTF2I, THOC1, ARL1, MAP1S, MBD2, CSE1L, MAFB, CBLIF, TRIM32, SLC6A3, NCBP2, PIGS, KAT5, CYCS, RPL34, MT-CO2, TUBB4B, HDAC5, P4HA3, ELMO3, CTTN, MLLT1, DDX39B, EBNA1BP2, GEMIN2, UTRN, LRPPRC, CEP44, DNAH2, ATF3, PYGB, COL6A2, ITGB1, FANCG, LLGL1, DDX21, NFKB2, TUBA4A, CCT7, E2F1, SCARA3, CHEK1, HSPA8, DCAF1, SERP1, ACTL6A, CCT5, CDC5L, FEZ1, COIL, SF3B1, H2BC17, AP3B1, CDK6, ACTB, MKRN1, PRDM14, FHL2, RIBC2, EEF1G, H2AC18, MRPL28, PRKCZ, RUVBL2, POLD1, ATP6V1G1, XRCC5, DHX9, ADCK2, EGR3, POLE, TRRAP, RPL37A, PRKCQ, ERCC4, KIF1B, HBA2, PATJ, ETS1, AFF4, ZBTB25, HIF1A, PSMA3, RADX, PIK3C2A, SLC25A4, ACSL3, HSP90AB1, HDAC7, RIOX2, NT5DC1, DOCK7, MLH1, AKAP12, PLCB3, ZNF765, SDC2, CLDN1, NCAPH, RIPK4, COPS8, RAB3IL1, PALLD, BAG2, MARCKS, PTK2B, ZNF219, XRCC2, NCBP1, MRE11, TAF2, TOPBP1, CD44, AHCYL1, UBE2A, TMPO, ARPC2, VDAC1, BAZ1B, DYNC1I2, RINT1, PNPLA6, RPS11, AGPS, H2AJ, DEUP1, CDK7, P4HA2, SELENOW, HPS6, ITGAV, ICAM1, NAV1, PEX5, CIAO2B, CCDC110, KANK2, MAF, NFIL3, RECQL5, LGALS3, NR1H4, LIN7C, FAN1, MAGI2, CAPN1, IK, RAD23A, YEATS4, MT-CO3, BIRC7, RCBTB1, CREBZF, DDX5, DHX15, PPME1, KAT7, HOMEZ, NKAPD1, PI4KB, RPN2, PFDN5, ACKR3, FN1, UBN1, SQOR, L3MBTL2, NRBP1, ATF7, ZBTB20, LGALS3BP, H3-4, SMG7, HADHA, HADH, CDK8, TRAIP, RWDD1, WDFY3, SCO1, PSMB8, TSR2, DNAJA3, CNOT12, NUP35, CAVIN3, SRP14, TLE5, RNF4, SFPQ, RPL17, RAB34, ZNF446, DNAJB11, TSPOAP1, MED11, CSN1S1, HSPB8, TAB2, TMX3, MDM2, HP1BP3, GTF2H4, DYRK1B, TAF5L, PNPLA4, BZW2, NXF1, RPS27L, COL6A1, HSPB1, SKP2, THAP11, MCCC2, SCGB1A1, UQCRC1, H2AZ1, FRMPD2, TADA3, NELFE, CISD3, LAMC1, NFE2L2, RPL21, PIK3CA, ZNF417, RPS8, PDIA4, POLR2E, CDK9, BAG3, ROPN1, POLM, ZBTB38, TAFAZZIN, KPNA1, H2AC21, ABCD1, MED17, DPP4, LILRA1, SRRM1, ADNP, CDC42, RIMBP3, TRADD, MYH2, SLC2A1, NISCH, RPS15, USP9X, TMEM87B, TAF1, WWP2, CBS, EIF4A1, NCAPD2, PIKFYVE, MBIP, UBR5, POLR2B, HNRNPM, HTT, MED7, GTF2H2, SDC4, PIAS2, NOTCH3, DDB1, H2BC9, MAGED2, PRMT2, IGF2BP3, GPS2, KAT2A, QARS1, PUM1, PTPN14, BLM, SRSF2, RPL27A, BUD13, MOGS, SIPA1L2, RIN1, RBX1, ZNF106, PSMA7, MDFIC, LMO4, NAGK, CA8, PJA2, THOC5, PSMF1, PPIA, STAT1, TNKS2, NEK7, MEOX1, FBN2, GORASP2, ANKHD1, TTC23, EIF3H, EGFR, ATP2A2, TEKT4, EIF3B, NAP1L4, CUL1, C5orf15, TXNDC5, H2BC6, HENMT1, TARBP2, AP2A1, IGF2BP1, RPS27A, ARHGAP1, CCHCR1, ACTN4, POU2F1, VPS26B, INTS14, RPL9, SNW1, UBR4, GABRA2, PFN2, LARP1B, MAP3K11, HERC2, STING1, FCHSD1, ALPL, SDC1, ANXA6, MAP3K20, CRIM1, EIF3C, NOP56, CDYL2, HMGB2, COPA, EZH2, TGFA, ANKRD40, DPY19L3, ST6GALNAC6, RBBP4, WDR77, CHCHD3, INA, PMM2, TMCO4, QSOX1, EGR2, MROH1, H2BC5, RPL6, RASA2, MAVS, ZBTB35, CCNC, PTGS1, ZMYM3, PALS2, ZNF398, PHB2, BCL2, H2AC6, TUBB6, SLC25A6, SRPK2, CDC23, TAF7, WNT5A, GTF2H1, GNB5, TAF1B, ZNF84, TRIM72, BEND7, ESRRA, ORC5, PRKCH, SPINT1, SRRM2, CNP, PNN, ESRRG, SHF, MTA2, ERCC3, RPS7, SPI1, GATAD2B, ARID1A, TM4SF4, NUP107, TAF6, RPLP0, NCOA2, MMP24OS, SMAD3, TRIM11, C9orf72, TUBA1B, ZBTB16, AK3, RPS2, ORC4, BCL2L13, CITED1, EPRS1, GIPC1, TAF10, TUBA1C, SP1, NUP155, SMARCA5, DDX24, MTCH1, PSMD6, E2F3, HSFY1, TADA2A, DMAP1, CLTC, PPP2R2A, UBQLN2, DNAJC30, SH3BP4, H2BC13, IQGAP2, APLP2, MYC, JUND, MFSD1, FZR1, PIK3C3, RAD51, HNRNPU, PKN1, TEAD2, MYOF, ZNF598, ANXA2, LNX2, OAZ1, PPM1A, AHCTF1, PPM1G, TCF7L2, BAK1, GPN3, TPR, TNFAIP3, CEP70, PTPN4, PDXDC1, RHOXF2, KLF9, TTF1, NDUFA7, BCAT2, PPP6R3, AAAS, ABI2, GTF2A2, CNTNAP1, SIVA1, PREB, CISH, SPTAN1, DDOST, UBP1, GLYR1, GPX2, SPTLC2, CLTA, FATE1, H2BC11, BPHL, MRPS18B, TAF1A, NECTIN1, MCM6, RPL18, UBC, CALM1, SARS1, CSN3, CSRP2, SRCAP, HNRNPK, TRAF2, SRPK1, LTAP1, FAT1, DYNLL1, CDCA2, KMT2D, CTBP1, SCAMP2, PML, CDCP1, INTS15, CRIP2, DLG4, LAMB3, ANO8, MAP2K2, TAF11, H2AC4, TP73, NOP2, SLC44A1, CTNND1, INO80B, PSMC1, VTN, RAB3IP, PSMA4, HSD17B14, PSMD7, SPG21, STUB1, ZSCAN21, FAM90A1, RAN, YWHAQ, PAWR, MAFG, RPL39, SLC35B1, RANGAP1, TSTD2, SIRT5, MAPK9, RPA2, IGF2BP2, TGS1, MBD3, PPP1CC, BLNK, ERCC6L2, VPS35, CAVIN1, SUMO1, DNAJB1, HM13, HSF2BP, IL18R1, TBL1XR1, SURF4, TSEN54, HMGA2, MAP4, KCMF1, PCDHGB5, PRKD1, TMEM165, AIP, ZNF638, CSNK2A1, KIF9, ZBTB44, PCOLCE, RHOT1, RAD51B, BYSL, GTF2B, HGS, GKAP1, POLR2A, TSLIG3A, DHX30, SRSF1, ARL6IP4, P3H1, EWSR1, KRT19, NSD2, PRRC2C, POU5F1, INF2, SDHB, KPNA3, HOXB9, FUS, RNF213, SLC22A2, SF3B3, NFX1, CDCA7, SNAPC1, BTAF1, LMNA, BAZ1A, FEN1, GOPC, EHMT2, FADD, FGF2, HERC5, VPS39, UPP1, ARID2, RCN1, ENO1, AFF1, TP53BP1, CAPZB, RNH1, YJU2, PRMT1, IL10, LCN2, HDAC4, NFE2L1, ATP5F1A, PPP1CA, SPATS2L, DPY19L1, HIVEP1, ZBTB7A, SDCBP2, TFDP1, AHSA1, TRAF5, HNRNPA2B1, NUDT5, ASPH, TRIM54, PHB1, PRKAR2A, PITX2, H1-10, TAF6L, SRPRB, TM4SF1, SNTG1, NUMB, HNRNPR, COPS4, CAND1, AREG, PDGFRB, COX7C, CDIPT, NUP85, POLR2J, RPS5, NME2, APCS, NUP93, GREM1, FBL, RFC2, DMD, LRP1, RNF126, PTRH2, TOP2A, KPNA6, RELB, TSPYL1, PIK3CG, CYLD, NUP37, RPS16, CLPTM1, SEC22B, SIN3A, ATF2, NVL, TBP, NMI, PON2, TUBGCP6, STMN1, PEX19, TOB1, VPS29, PSMD3, SRC, RAE1, METTL13, RARA, IRF1, BANF1
Column: 41467_2026_77780_MOESM14_ESM.xlsx-Sheet1-Human_Protein

Genes (13): IFNB1, IFNL2, ZFP36, KRT17, CCL5, RND1, IFNL1, TFPI2, CD44, CCL4, CXCL10, IFNL3, RPL13
Column: 41467_2026_77780_MOESM17_ESM.xlsx-Sup_Fig_4c-gene; 41467_2026_77780_MOESM17_ESM.xlsx-Sup_Fig_4c-gene_id

Paper: PMC13658809
